Paper: PMC10557631 (part 6 of 6)
Source: Rummagene, which extracts columns of genes from supplementary tables. Genes are given as human symbols even where the study used another organism, and not in the table's order.

Column: media-1.xlsx-TableS8_-_TableS8_Gene_module_l-Unnamed_55
Caption: From 11 marmosets (**TableS1**)
Genes (395): ABCC10 ABHD3 ABRAXAS2 ACAA1 ACACA ACAD8 ACAD9 ACD ACOT6 ACOT8 ACOX3 ACSM5 ADAD1 ADPRH ADRA2C AFF1 AGO4 AHCTF1 ALG3 ANAPC2 ANAPC4 ANKIB1 ANKRD31 ANO3 AP2M1 AP3M1 APPBP2 AQP11 AREG ARHGEF17 ARL1 ARMC5 ARSK ASTE1 ATG16L2 ATP8B4 B4GALT4 BAD BCL10 BCLAF3 BET1 BHLHE41 BKGD BPIFC BROX BRWD3 C10orf143 C11orf91 C13orf46 C16orf46 C2CD4B CA12 CABYR CACFD1 CALHM5 CAND1 CARD19 CARS1 CASC3 CBLB CBR1 CCDC120 CCDC154 CCDC61 CCDC68 CD46 CDC16 CDH4 CDK4 CEP44 CHMP4A CLCC1 CLDN10 CMC1 CNOT8 CNPPD1 COL6A3 COXFA4L3 CPLX4 CREBRF CREBZF CRNKL1 CSE1L CTF1 CXorf38 CYB561D2 CYB5D2 CYB5R2 DAB2 DACT2 DBF4B DCAF12 DCTPP1 DDX20 DDX27 DDX59 DEGS2 DERA DGKH DHRS7C DHX30 DIPK2A DMC1 DNAAF2 DNAJC13 DNAJC21 DNTTIP1 DPY30 DRC11 DTD2 DTYMK DYNLT2 EAF1 ECH1 EDEM2 EHD2 ELAVL1 EMC3 EMP2 ERCC3 ERCC8 ERI1 ERN1 ERP29 ETFBKMT EXOSC5 FAM120C FAM131C FAM135A FASTKD5 FBXO2 FBXO38 FBXO40 FIZ1 FOSL1 FRMPD1 FUZ GFM1 GFUS GLTPD2 GNL1 GOLGA1 GOLT1B GPR135 GPS2 GSTCD GSTO2 GTF2H1 GTF2H3 GTPBP2 GUCA1B GUCY1A1 GYG2 HEATR5B HSD17B4 HSF2 HSF2BP HSPBP1 HTD2 HUNK IBTK IDH1 IER3 IER5L IGFALS IKBKB IL13RA2 IL36R INTS10 IRF3 ITGB1BP1 ITGB8 ITIH4 ITPR3 IWS1 JOSD2 KCMF1 KLF8 KLHDC4 KLHL15 KRI1 KRT2 KY LACTB2 LAMB4 LAMTOR3 LARS1 LIMS2 LMCD1 LONP2 LRRC24 MAML1 MAMSTR MATN4 MBLAC1 MCFD2 MEI1 METTL13 MGST2 MIF4GD MIIP MINPP1 MISP3 MRPS30 MRPS5 MTRF1 MTSS2 MYBL1 MYEF2 MZF1 NARF NDRG2 NDST1 NDUFAF5 NEMP1 NEURL2 NFYA NGLY1 NOC4L NPB NPFF NRGN NRTN NT5C2 NT5E NUDT19 NUDT6 NUP155 NXT1 OPA3 ORAI2 PABIR2 PAN3 PAPPA2 PARP4 PCMTD2 PDCD4 PDCL PDE6A PDIA4 PEX11A PEX16 PHYHD1 PIAS4 PIH1D2 PIK3C3 PIK3R6 PLAAT4 PLEKHG2 PLEKHH3 PLPP4 PLRG1 PLSCR5 PMM2 POLDIP2 POLR1G PPA2 PPP2R5E PPRC1 PRELID2 PRR14L PRRT4 PRSS22 PRSS38 PTAR1 PTDSS1 PTGER1 PUS3 PUSL1 QRFPR R3HCC1 RAB33B RAB43 RAD17 RAE1 RASSF4 RBBP8 RBM6 RECQL RELL2 RFXANK RHPN1 RIOX2 RIPK2 RIPK3 RMDN1 RNF126 RNF144B RPS3A RRAS RRM2 RRP9 SCAF1 SCML4 SCRIB SDF4 SEC24A SFSWAP SH2D1A SH3KBP1 SH3TC1 SHLD1 SIRAL1 SIRT4 SLC25A21 SLC25A45 SLC35A2 SLC35E2B SLC38A9 SLC39A10 SLC7A4 SMARCAL1 SPACA6 SPG11 SPG21 SRA1 SRD5A3 SRSF11 SRSF4 ST8SIA2 STT3B SULT1C2 SYNPO2L SYS1 TAF6L TBC1D20 TCEAL8 TCP11L2 TCTN3 TDRD3 TEC TEKT3 TEKTIP1 TERF2 TFAP4 TLL2 TM7SF3 TOE1 TP53 TPST2 TRAPPC11 TRAPPC3L TREML1 TRIP10 TRMT10A TRPT1 TRPV6 TTLL12 TUB TUSC2 UBE2B UBE2E1 UBE2V1 UBE3D UBFD1 UNC50 UPRT USP21 USP31 USP8 UTP11 VASH2 VEZF1 VPS11 VPS13C VPS72 VRK1 WASHC5 WDR37 WDR4 WDR91 WT1 XTBD1 YIF1A ZBED8 ZBTB2 ZC2HC1C ZCCHC7 ZDHHC7 ZFYVE19 ZKSCAN8 ZMYND15 ZNF160 ZNF2 ZNF226 ZNF254 ZNF444 ZNF500 ZNF532 ZNF540 ZNF574 ZNF576 ZNF655 ZNF740 ZPR1

Column: media-1.xlsx-TableS8_-_TableS8_Gene_module_l-Unnamed_56
Caption: From 11 marmosets (**TableS1**)
Genes (289): AAR2 ABCF3 ADAM32 AGTRAP AIFM2 AIMP2 AIPL1 ALOX5AP APAF1 APEX1 APOBEC2 APOBEC3H ARHGAP9 ARHGEF39 ARPC1B ASF1B ASPM ATAD2 ATP6V0B ATP8A2 AURKB B3GALT4 BIRC5 BLCAP BPI BRCA1 BST2 BTBD7 BUB1 BUD23 C21orf58 C8orf33 CALHM4 CASP1 CCDC24 CCNB1 CCNB2 CCR5 CD48 CDC20 CDC25B CDC26 CDC6 CDCA2 CDCA3 CDKN2C CDKN3 CDT1 CEBPD CENPE CENPH CENPM CENPN CENPT CENPU CENPW CEP55 CERS4 CHAF1A CHAF1B CHST7 CINP CLEC10A CLSPN CLTA CNOT10 COBL CORO1B CREB3L4 DBNL DEK DENND6B DEPDC1B DHRS7 DLGAP5 DRC2 DTL E2F7 ECEL1 ECT2 EIF1AX EIF3F EMC7 ERP44 ESCO2 ETFA EXO5 EZH2 FANCD2 FBXO5 FCER1G FOXM1 FUOM GASK1B GCHFR GIMAP2 GINS2 GLA GLMP GLT8D1 GMNN GNL3L GON7 GPX4 GRN GTSE1 H2AC25 H2AZ2 HAUS8 HCN1 HJURP HMGB2 HMMR HSBP1L1 HSPA5 ILF2 ITGB2 ITM2B KCTD5 KIF11 KIF20A KIFC1 KNL1 KNSTRN KRT10 LBHD1 LMNB1 LRPAP1 LRR1 LRRC25 LRRC47 LSM10 LSM8 LYL1 LZIC MAD2L1 MCM2 MCM4 MCM7 MED28 MELK MIB1 MLANA MMP10 MND1 MPLKIP MRPL18 MTFP1 MTFR2 MXD3 MYBL2 NCAPG NCAPG2 NCLN NDC80 NDUFC1 NEK2 NMB NME4 NME6 NOB1 NRROS NUBP2 NUDT2 NUDT9 NUF2 NUPR1 ODF2 OST4 OSTF1 OTULINL P2RY6 PAGR1 PARPBP PBK PCBD1 PCK2 PCNA PDIA3 PFN1 PHF1 PIGZ PLAUR PLD3 PLK1 PLK4 PLP2 PNLDC1 POC1A POGLUT3 POLR1H PPARGC1B PPM1N PPP1R14B PRDX3 PRKDC PRLH PRPS1 PRSS56 PSMG3 PSRC1 PTRHD1 PTTG1 RACGAP1 RACK1 RAD18 RAD54L RB1 RBL1 RCOR1 RDM1 REEP4 RGL2 RNASE1 RNASE10 RNASE6 RNASEH2A RPS2 RRM1 RTKN2 SAP30 SF3B5 SGO1 SH3BGRL3 SH3BP1 SHCBP1 SLC16A3 SLC20A1 SLC25A6 SLC50A1 SLC7A7 SMC2 SMC4 SMDT1 SMIM10L1 SNN SNRPD3 SPC24 SPC25 SPI1 SPP1 SRSF9 SS18 SSNA1 STIL SUPT4H1 SVBP TDP1 TEP1 TLR1 TMEM121 TMPO TMPRSS2 TMSB10 TNFRSF4 TNFSF12 TOPBP1 TP53I11 TPRA1 TRA2B TRAPPC1 TRAPPC6A TRIP13 TROAP TTC9C TTL TUBGCP5 TXN TXNDC17 TYMS UBE2T UNC79 UQCC5 VAMP8 VEGFB VIM VNN1 VPS26B YBX1 YTHDF1 ZAP70 ZDHHC12 ZGRF1 ZNF296 ZNF567 ZNF706 ZSWIM7 ZWILCH ZWINT

Column: media-1.xlsx-TableS8_-_TableS8_Gene_module_l-Unnamed_57
Caption: From 11 marmosets (**TableS1**)
Genes (282): A2ML1 ABCA4 ACP3 ACSS3 ADPRS AGRN AHCYL2 AIFM3 AK1 AK8 ALDH3A1 ALMS1 ANKUB1 ANO8 ARHGAP18 ARMC3 ARMH1 ATP2B3 B3GNT4 BBS4 BEST4 BMP4 BPIFB6 C16orf86 C19orf67 C1QTNF5 C1R C1S C1orf87 C22orf15 C6orf15 C7orf57 CABCOCO1 CACNA2D4 CALML4 CAPSL CATIP CCDC157 CCDC180 CCDC181 CCDC188 CCDC33 CCDC60 CCDC78 CCNA1 CCNO CDC20B CDH3 CDHR4 CDR2 CDS1 CEP126 CETP CFAP100 CFAP107 CFAP144 CFAP251 CFAP276 CFAP299 CFAP300 CFAP43 CFAP44 CFAP45 CFAP52 CFAP57 CFAP69 CFAP77 CFAP90 CFAP96 CHPF2 CIMIP6 CLDN1 CLDN19 CLDN2 CLEC3B CLIC6 CLUL1 CNFN COL4A3 COPB2 COPZ2 CRB2 CRISP3 CRLF1 CST3 CYB561 CYP4F12 CYP8B1 DAW1 DEUP1 DLX3 DNAAF11 DNAH1 DNAH2 DNAH6 DNAH9 DNAI1 DNAI2 DNAI3 DNAI4 DNAJB13 DNALI1 DRC1 DRC10 DRC3 DRC4 DRD4 DTHD1 DYNLRB2 ECT2L EFHB EHF ELK1 ELP2 ENO4 ERI3 ERICH3 EZR FAM181A FAM221B FAM227A FBLN1 FBP2 FLACC1 FLNB FOXJ1 FREM2 FRMD3 FRMPD2 GALNT10 GPR87 GPX8 GULP1 HIPK1 HMGN5 HNMT HOATZ HTR2C HYDIN IFT56 IFTAP IGF2 IGFBP7 IL16 IL1R1 IMPA2 IQANK1 KCNJ13 KIAA2012 KIF12 KIF19 KL KLK5 KRT82 LCA5L LKAAEAR1 LRGUK LRIG3 LRP2 LRRC18 LRRC23 LRRC36 LRRC46 LRRC71 LRRIQ1 MAPK15 MARCHF10 MARVELD3 MDFIC MFRP MORN5 MOSPD1 MYLK2 NDUFS1 NECTIN4 NPHS2 OAZ3 ODAD2 OMD OSCP1 P2RY11 PANX2 PCNX4 PCP4L1 PGAM2 PGCKA1 PIERCE1 PIP5K1B PLEKHG7 PLOD2 PNLIPRP2 PPIL6 PRDM16 PRLR PRSS12 RBM47 RBP1 RDH10 RESP18 RIBC2 RIPK4 RNPS1 ROPN1L RP1 RSPH1 RSPH14 RSPH9 RUVBL1 S100A2 SART1 SAXO2 SAXO4 SCRG1 SELENBP1 SERPINF1 SERPINI2 SFRP1 SFRP5 SLC13A4 SLC16A11 SLC16A12 SLC19A1 SLC22A8 SLC25A23 SLC2A12 SLC39A12 SLC4A2 SLC9A7 SLCO1C1 SMIM22 SMOC2 SMPDL3B SNTB1 SOSTDC1 SPA17 SPACA9 SPAG6 SPAG8 SPATA18 SPEF2 ST6GALNAC2 STK39 STMND1 STPG1 TACC2 TBX1 TC2N TEDC2 TEKT1 TFDP1 TMEM212 TMEM232 TMEM238 TMEM88 TMEM89 TMPRSS5 TOGARAM2 TP73 TRPM3 TRPV4 TSGA10 TSKS TSNAXIP1 TSPAN10 TTC29 TTR UBXN11 UGT3A2 UNC119B VCF2 VWA5B1 WDR38 WDR49 WDR54 WDR93 WWC1 ZBBX ZMYND10 ZMYND12 ZNF639 ZSCAN10 ZSCAN29

Column: media-1.xlsx-TableS8_-_TableS8_Gene_module_l-Unnamed_58
Caption: From 11 marmosets (**TableS1**)
Genes (284): ABCB9 ABHD14A ABHD18 ACTRT3 ACVR2A ADAMTS1 AGR2 AK4 AKAP12 AKAP3 ANKRD13C ANKZF1 AP2A2 ARHGAP28 ARHGAP39 ARL13B ARSJ ASXL2 ATL3 ATP13A4 ATP8B2 ATP9A B3GALNT2 BAALC BMP6 BTAF1 C8orf88 CAMKMT CAPN7 CARF CASP9 CCDC93 CCER2 CDC7 CEP164 CFAP99 CHFR CHRNB3 CKM CLEC16A CLHC1 CLTCL1 CNOT2 CNTN2 COG6 COL25A1 COP1 COX16 CPM CPSF2 CTDSPL CUL2 CYB5B CYP4X1 DCAF1 DCBLD2 DDO DDX10 DEDD DEF6 DENND4C DHRS7B DHX35 DIAPH2 DNAJC4 DOCK1 DOK6 DPY19L1 DUOX2 DUSP15 DYNC1LI1 EDA EEF1AKMT2 EIF2AK1 EIF4G3 ELAVL4 ENO1 ENPEP EP400 EPHA4 ETV1 EWSR1 EXOC2 EXOC3L1 FANK1 FBXL5 FBXL7 FBXO21 FGGY FIP1L1 FKBP5 FKTN FREM1 FRRS1L FYB1 GABPB2 GABRA2 GALNT1 GALNT11 GINS4 GKAP1 GLE1 GM2A GNPTAB GPR155 GRM8 H1-4 HCFC2 HDHD2 HDX HELB HHIP HIRIP3 HOMER1 HTR4 HYCC2 ICAM3 IFT88 IGHMBP2 IKBIP INTS6 ITIH5 ITPRID1 JMJD7 JPH2 KCNK13 KDM1B KDM2A KIAA1614 KIF20B KIF3C KLHL20 L3MBTL2 L3MBTL4 LARP1 LMX1A MACROH2A1 MALRD1 MAPRE1 MAPRE2 MB21D2 MCCC1 MGA MICU1 MOGAT1 MRPL54 MSANTD2 MSI2 MSL2 MTF2 MTOR MTR MTRFR MYCBPAP MYF6 MYLK MYO18A NARS1 NCKAP1 NIFK NOL4L NPAT NRG2 NT5C NUGGC NYAP2 ORC6 OSBPL10 OTUD7B PACRGL PAFAH1B1 PBX1 PDE7A PDZD8 PGBD2 PGF PHF3 PIP5K1A PITPNM3 PKD2 PLCL2 POLD3 POLG POLH POU6F1 PPIL4 PPP1R11 PPP1R42 PPP1R8 PPP2CA PPP3CC PRKN PSMD12 PTPMT1 PUS10 PWWP2A PYGB RABEP1 RANBP9 RARS2 RASA1 RASA2 RBKS RBM41 RBMS2 RBMS3 RGS17 RGS20 RNF214 RNLS RPAP2 RPF1 RPS6KC1 SAMD14 SCFD2 SENP7 SEPTIN9 SEZ6 SH3TC2 SIGLEC1 SLC23A2 SLC30A9 SLC4A8 SMARCAD1 SNX29 SPAG1 SPAG16 SPAST SPECC1 SREBF2 SRGAP1 STRN SYAP1 SYT6 TBL1XR1 TBL2 TCAF1 TCERG1 TFB1M TFCP2 TGFBRAP1 THAP6 TIAM1 TMEM198 TMEM44 TNNI3 TNPO3 TOP2B TP53BP1 TRAF2 TRAFD1 TRIM71 TRIQK TTC39B TUT7 TYK2 UACA UBAP2 UBE2J2 UBR1 UBR3 UNK URGCP USP16 UTP23 VEZT VWA8 WASF1 WDHD1 WDR59 XRN1 YARS1 YLPM1 YWHAH ZCCHC8 ZMPSTE24 ZNF148 ZNF197 ZNF234 ZNF470 ZNF518B ZNF572 ZNF681 ZSCAN16

Column: media-1.xlsx-TableS8_-_TableS8_Gene_module_l-Unnamed_59
Caption: From 11 marmosets (**TableS1**)
Genes (212): ABCC3 ACY3 AGBL3 ALK ALKBH3 ANAPC7 ANKRA2 AP5Z1 ARHGEF10L AS3MT ASNSD1 ATP11B BEST1 BLOC1S3 BRMS1 C10orf88 C1orf35 C5orf58 CAPS2 CC2D2A CCDC22 CCNK CENPC CEP43 CEP76 CEP95 CFAP119 CFAP20 CFAP53 CHAC2 CHTF18 CHURC1 CLDND2 CNBD1 COL4A5 CRTAP CRYL1 CYTH4 DAXX DAZAP1 DCAF5 DEPDC7 DGKA DHTKD1 DLAT DMAC2L DMAP1 DNAH10 DOCK7 DUS2 DYNLL2 EDDM3B EHD4 EHHADH EME1 ERLIN2 ERN2 EYA1 FAM186B FASTK FHIP1B FIGN FKBP14 FKBP4 GNPAT GPATCH1 GPR156 GSTZ1 GTF3C6 H1-3 HSPB3 IDO2 IFT38 IKBKE IMMP1L INAVA INF2 IRF9 KATNA1 KCNK4 KCNQ4 KCTD10 KDM2B KDM3A KLHL22 KLHL32 LARP7 LCK LRCH4 LRFN4 LRRC75B LRRC8E LTBP4 MAP3K10 MCPH1 MCRS1 METTL17 MID2 MIEN1 MORN1 MS4A4A MSH2 MUTYH MYH7B N4BP2L1 NCOA3 NEIL2 NIPSNAP3A NKAIN1 NPR2 NUDT15 NUDT7 OFD1 OSBPL2 OSBPL7 P4HA3 PAK4 PARVB PDHB PGM2L1 PHACTR4 PHLDB1 PKN2 PLCE1 PLD2 PLPPR2 PMVK POMT2 POP7 PPAT PPIL1 PPP1CA PPP1R16A PPP6R2 PPTC7 PRADC1 PRPSAP1 PRR7 RAD23A RARA RBAK RBM38 RLBP1 RNH1 ROGDI RPS27A RTP4 SAXO1 SBF1 SEL1L2 SELENOO SEMA3B SERHL2 SERPINB8 SF3B3 SHISA8 SIRT7 SLBP SLC37A4 SLC61A1 SLC6A2 SNU13 SNX4 SPATA2L SPNS1 SPNS2 STK36 STX10 SVIL SYF2 TADA2A TBCD TCF15 TCN1 THOC6 TMEM267 TMEM67 TP63 TRABD2A TRAF4 TRAK1 TSC22D4 TTLL1 TUT4 UBE2L6 UMPS UNC13C VDAC2 VPS29 VPS39 VWA3B WDR36 WIPI2 WRAP53 WRAP73 YJU2 YPEL3 ZBTB34 ZC3H6 ZCCHC2 ZMAT3 ZNF143 ZNF175 ZNF26 ZNF273 ZNF326 ZNF346 ZNF382 ZNF513 ZNF654 ZRANB2 ZRSR2

Column: media-1.xlsx-TableS8_-_TableS8_Gene_module_l-Unnamed_60
Caption: From 11 marmosets (**TableS1**)
Genes (211): ADARB2 ADCY1 ADCY2 ADGRB3 ADGRL3 ADRA1A AFF3 AGBL4 AHI1 ARHGAP32 ASIC2 ATP9B BCL11A BICDL1 BRINP1 CACNA1C CACNA1D CACNG3 CADM2 CADPS CAMK4 CARMIL1 CCSER1 CDH13 CDH18 CDH9 CELF2 CHRM2 CHSY3 CLEC2L CLSTN2 CLVS2 CMTM8 CNTN4 CNTN5 CNTNAP1 CNTNAP5 CPEB4 CPLANE1 CRACDL CSMD1 CSMD3 CTNNA2 CTNNAL1 DCC DLGAP1 DLGAP2 DMD DMTN DNM1 DPP10 DRC8 DSCAM EHD3 EIF4B ENC1 EPHA6 EPHB2 ERC2 FAT3 FBXO41 FGF14 FHOD3 FMN1 FOXP2 FRMD4A FRMPD4 GABRB1 GABRB2 GABRB3 GALNT13 GALNTL6 GLIS1 GPR137C GRIA2 GRIN2A GRIN2B GRIP1 GRM5 GRM7 GTF2IRD1 HS3ST4 HS6ST3 KCNAB1 KCNB2 KCND2 KCND3 KCNH4 KCNH5 KCNH7 KCNIP4 KCNJ3 KCNK10 KCNQ3 KCNQ5 KCTD16 KHDRBS2 KHDRBS3 KIAA1549L KIF26B KIF3A KIRREL3 KSR2 LARGE1 LIN7A LMO7 LNX1 LONRF2 LRP1B LRRC7 LRRTM3 LRRTM4 LSAMP MAGI1 MAP3K21 MAP3K9 MCF2L2 MCTP1 MDGA2 ME1 MEF2C MEOX2 MGAT5B MPPED1 MTUS2 NALF1 NAV3 NBEA NEGR1 NEK10 NETO1 NMNAT2 NOL4 NPFFR2 NRG1 NRG3 NRXN1 NRXN3 NWD1 OLFM3 OPCML PCLO PCNX2 PDE2A PDZD2 PGBD5 PHACTR1 PI4KA PLBD2 PLXNA4 PPFIA4 PPM1L PPP3CA PRKCE PRR16 PTCHD4 R3HDM1 RAB3C RALYL RASGEF1B RBFOX1 RBMX2 RGS7 RIMS2 ROBO2 RORA RPS6KA6 RTN3 RYR2 RYR3 SCN8A SEPTIN3 SETBP1 SEZ6L SGCZ SHANK2 SLC16A10 SLC1A2 SLC35F3 SLC44A5 SLC7A14 SMAD3 SNX32 SORBS1 SPIRE1 SPMIP2 SRGAP3 SRRM3 ST6GALNAC5 STXBP5 STXBP5L SV2B SYNE1 SYT14 SYTL3 TENM2 TENM4 THEMIS TMEM108 TMEM132D TMEM266 TMTC1 TRIM66 TTC3 UFM1 UNC5C UNC5D VPS13A XKR6 ZNF804B ZNF831

Column: media-1.xlsx-TableS8_-_TableS8_Gene_module_l-Unnamed_61
Caption: From 11 marmosets (**TableS1**)
Genes (204): ABCB4 ACKR1 ACTA2 ACTG2 ADAMTSL2 ADCY4 ADGRL4 ADRB2 AFAP1L1 AGER ALDH1A2 ALPL AMOTL2 ANO1 ANXA3 APCDD1 APOD ARHGAP10 ARSL ATF7IP2 ATP10A BCAM BICC1 BMP3 BMX BPGM BTNL9 C1QTNF7 C7 CA7 CACNA1S CALD1 CARD10 CARD11 CAVIN1 CAVIN2 CCL19 CCM2L CDH5 CEMIP CGNL1 CLIC2 CMBL COL11A2 COL15A1 COL1A1 COL1A2 COLEC11 COX4I2 CRABP2 CRISPLD2 CXCL12 CYYR1 DCN ECE1 EDNRA EFNB1 EGFL8 ERG ESYT2 ETS1 F10 FAM151A FAM167B FAM20A FBLN2 FBLN5 FCN3 FILIP1L FLT1 FMOD FOXF1 FOXF2 FZD6 GNG11 GREB1 GRK5 GZMA HIGD1B HSPB7 ICAM2 IL31RA ISYNA1 ITGA1 ITGA8 ITGB6 ITIH3 ITM2A JAG1 JCAD KANK3 KCNK5 KDR KIAA1755 KLF2 KRT14 LAMA1 LAMA2 LEPR LRP8 LRRC17 LSR LUM MAMDC2 MAP3K20 MB MDFI MEDAG MFAP5 MPZL2 MRGPRF MSMP MSRB3 MUSTN1 MYCT1 MYH11 MYH9 MYL9 NEDD9 NET1 NOS3 NOSTRIN NTN4 OGN OLFML3 OSR1 PALMD PCOLCE PDE5A PDGFRB PHF2 PLA1A PNMT PODNL1 POU6F2 PPIC PPP1R3B PRDM6 PRELP PRG4 PTGFR PTH1R PTN PTPRB RAMP3 RASL12 RBPMS REM1 RERGL RET RGS5 RHOBTB1 RNF135 ROBO4 ROCK1 RRAD S100P SEMA3D SERPINC1 SFRP2 SGMS1 SIX2 SLC13A3 SLC16A5 SLC16A9 SLC19A3 SLC20A2 SLC22A2 SLC22A3 SLC22A6 SLC2A1 SLC47A1 SLC6A13 SLC6A20 SLC7A11 SLCO1B1 SLPI SMAD6 SMTN SOX17 SPON2 SRARP STRA6 TBX15 TBX18 TBX2 TES TGFB1I1 TGFBR3 THSD4 TINAGL1 TM4SF18 TMED4 TMEM64 TNFRSF11B TNFRSF19 TNNC1 TSPAN18 UTRN VCAM1 VEGFC VWF WDR86 WFDC1

Column: media-1.xlsx-TableS8_-_TableS8_Gene_module_l-Unnamed_62
Caption: From 11 marmosets (**TableS1**)
Genes (167): ACTN1 ADAMTS16 ADH5 AFAP1L2 ALDH4A1 ALDH5A1 AMOTL1 AMZ2 ANXA10 AP4S1 ARHGAP26 ARID4A BCL11B BEND7 C14orf93 C8orf34 C9orf43 CALHM2 CBFB CCDC12 CCDC28A CCNT1 CCR1 CDH7 CFAP210 CIBAR1 CNST CPLX2 CPSF7 CYP20A1 CYTH2 DARS1 DCAF10 DCPH1 DCUN1D3 DDB2 DDC DENND10 DGKI DISC1 DNAH11 DPY19L3 DSG2 E4F1 EFCAB7 EGFL6 EIF2AK2 EIF2D EIF2S1 ELAC1 ELN EML1 EP300 EPB41L3 EPHA7 EPRS1 ERP27 ESYT1 ETV3 FBN1 FBXO16 FNDC3A FRAS1 FSTL4 G2E3 GAA GINS1 HADHA HGF HNRNPLL HTRA2 INTS8 KCNN1 KIF21B KRR1 KRTCAP3 LANCL2 LRCH2 LRRC42 LSG1 MAP9 MCU MICAL3 MLLT10 MMD2 MPPED2 MRPS27 MSH4 MTARC2 MYH10 MYL6B MYO5A NECAB1 NEDD4L NEMF NEXN NGB NOM1 NPFFR1 NXPE3 OSBPL6 PARN PEX10 PIP4K2C PITPNA PLA2G12A PLPPR4 PMEL PNPT1 POLD1 POLR2L POLR3F PPP1R12A PPP1R9A PPP4R4 PRKAB2 PRMT8 PRXL2A PSKH1 PTGR3 RANBP3L RBM17 RFC4 RGMA RHOA RMND1 RNF150 RPGRIP1L RPS6KA5 RRP1B RRP7A RUNX3 RXRG SCAMP1 SCN3B SH3BGRL2 SHROOM4 SLC1A3 SLC26A6 SLC38A2 SLC8B1 SLC9B2 SLF1 SPAG17 STAU1 STK11IP STX16 TATDN3 TERF2IP TLCD1 TLN1 TLN2 TMCC1 TMEM192 TMOD1 TPCN1 TRAF3 TXNL1 TYW3 UBR5 WWP2 ZBTB1 ZC3H13 ZNF133 ZNF804A ZNFX1 ZSWIM8

Column: media-1.xlsx-TableS8_-_TableS8_Gene_module_l-Unnamed_63
Caption: From 11 marmosets (**TableS1**)
Genes (117): ABCB7 ANO5 ARL15 ATXN1 BMPR2 CACNA1A CASK CDHR3 CDK6 CEP128 CNOT9 COL22A1 CRYBG1 CTNNA1 DENND4A DENND5B DIXDC1 DPYD DRC9 EFCAB6 EI24 EML5 EPB41L1 FAM184A FAM20B FAM78B FOCAD FOXP3 GALR3 GARRE1 GDF11 GNAI2 GPANK1 HEATR9 HECW2 HFM1 HMGCLL1 HSD17B12 JAM2 JPH4 KANSL1 KCNJ6 KCNS1 KIF16B LIN54 MBTPS2 MCM6 MED13L MPP2 MPRIP MS4A6A NDST3 NEBL NINL NOL8 NOLC1 NR6A1 PACRG PDE6D PDZRN4 PEX1 PHC3 PHIP PHKG2 PLEKHA8 PPARA PPM1E PPM1K PRKRA PSME4 RAB3B RALGAPA2 RGS22 RNFT2 ROR1 RPP30 RUBCN RWDD3 SAMD8 SAP130 SBNO1 SDCCAG8 SKIL SLAIN2 SLAMF9 SLC12A6 SLC44A2 SLC7A9 SNTB2 SOS1 SPOCK1 SPOP SREK1IP1 SYT16 TBC1D4 TCAIM TEAD1 TET2 TLE5 TMLHE TNKS TRABD2B TRAPPC13 TRIM27 TRIM41 TTBK2 UBP1 UBR2 UHRF2 UNG USP25 USP43 XPOT YIPF3 ZBTB38 ZNF410 ZYG11B

Column: media-1.xlsx-TableS8_-_TableS8_Gene_module_l-Unnamed_64
Caption: From 11 marmosets (**TableS1**)
Genes (108): AAK1 AATF ACSF2 ALDH18A1 ANAPC16 ANKFY1 APEH APH1B APPL2 ASB7 ATF7IP BUB1B CCP110 CCSER2 CCT6A CLMP CLTC COL16A1 CSTA DBF4 DDX56 DENND3 DISP1 DNAJC1 DYM ECI1 ECPAS FAM114A1 FAM117A FAM89A FAR1 FCHO1 FGFR1OP2 FMO5 GNAQ GPX7 HSCB IMMP2L IRF5 JADE1 KCTD3 KEAP1 KLHDC10 LIMA1 LPCAT2 MAPK9 MAPKBP1 MARK3 MBOAT7 MBTPS1 MCUB MFAP1 MPST MROH1 MRPL42 N4BP1 NDC1 NDFIP1 NFATC1 NPTN NUDT5 OXCT1 PAFAH2 PCDH15 PCGF1 PCSK5 PEAK1 PHF20 PLB1 POGLUT1 POLB PPCDC PRCC RELA RYBP SCD SETD9 SH2B1 SHISAL2A SIDT1 SKAP1 SKIC2 SLC6A9 SLC8A2 SOX13 SPSB1 SRC TBC1D12 THOC5 TMED1 TONSL TRIM17 TRIM58 TSEN15 TVP23A UBE3C VAC14 VARS2 WARS1 WDR41 WDR75 XKR4 XRCC2 ZC3H7B ZDHHC18 ZFYVE1 ZMYM1 ZNF592

Column: media-1.xlsx-TableS8_-_TableS8_Gene_module_l-Unnamed_65
Caption: From 11 marmosets (**TableS1**)
Genes (97): AARS2 ADAMTS19 ALAS2 AMPD3 ANGPT1 ARL6IP5 ARRB1 ASXL1 ATAD1 ATG14 ATPSCKMT BCDIN3D BCKDHB C1orf56 CAMKV CDS2 CEP41 CLDN3 CMSS1 CTSG DCDC2 DLX5 ERAP2 EVC2 EXOSC10 FBXO32 FHIP2B GALT GATA2 GATAD2A HBM HDAC3 HNRNPM ILDR2 IPO4 ITGA2B KIAA0930 KLHL21 KLHL27 KPNA4 KPTN LTF LTK MAP3K19 MAPKAP1 MGAT4B MMS19 MORN3 MPZL1 MTERF3 MXI1 NR0B1 NSD1 NT5C3B OTOP3 PGGHG PGPEP1L PIK3C2A PLPP1 PLVAP PPEF1 PPIE PPP1R37 PPP3R1 PRMT7 PTGES PTGIS PTPN13 PYROXD2 RASAL3 RCOR3 RPP14 SAV1 SCML2 SEMA6C SHISA5 SKI SLC22A16 SLC25A40 SLC25A44 SLC30A4 SRGN SULF1 TAOK2 TFAP2B THADA TMEM209 TMEM38A UEVLD ULK4 WIPI1 WWP1 XPO5 ZNF101 ZNF621 ZNHIT3 ZSCAN21

Column: media-1.xlsx-TableS8_-_TableS8_Gene_module_l-Unnamed_66
Caption: From 11 marmosets (**TableS1**)
Genes (80): ANP32B AOAH ARHGEF11 ATRAID AUH AURKAIP1 BMERB1 CASD1 CCNQ CHKB CLASRP CLK3 CMTM5 COL7A1 CWC25 CXCL16 DBNDD2 DDX39A DNAAF10 ECM2 EMC6 ETV2 EYS FOSL2 GON4L HACL1 HECTD2 HERC2 HTT KANK1 LGALS8 LPIN2 MAP3K6 METTL22 MKI67 MOB3B MPV17 MRPL14 MTNAP1 NAA15 NBR1 NELFCD NFKB2 NOL7 NR2C1 NUP54 PCSK7 PIGU PPP1R13B PPP1R1C PSMD10 RAB11A RELB REXO5 RNF216 RRH RSPH4A SLTM SORCS1 SOX15 SOX7 SP4 SPSB3 SRPK3 TBCCD1 TCTN1 TNNC2 TPK1 TREX2 TSC2 UBE3B USO1 USP39 UTP6 WDR46 WDR74 WRNIP1 XPO7 ZNF622 ZSCAN2

Column: media-1.xlsx-TableS8_-_TableS8_Gene_module_l-Unnamed_67
Caption: From 11 marmosets (**TableS1**)
Genes (77): ABCC1 ABCG1 ADD2 ARID2 B3GNT8 C11orf58 C20orf96 CALM2 CCDC148 CCDC186 CCND3 CEP104 CFAP418 CPA2 CSMD2 DENND1B DIS3L E2F1 ETNK1 FAM222B FKBP15 HGSNAT IFT122 IL21R JMY KLHL38 KLHL5 LTAP1 LZTFL1 MAF1 ME2 MED12L MED9 MGAT5 MMS22L MTHFD2L MTMR3 NEDD1 NFIC NIPAL3 NOL9 NOTUM NPRL3 NUAK2 NUP85 PABPC1 PAG1 PCSK6 PLCG1 PLEKHA3 PLGRKT PSTPIP2 RNF13 RPP40 SCAP SCTR SEC24D SFMBT2 SIRT5 SLC5A2 SLC9A8 SP110 SSH1 TATDN1 TBC1D9B TGFBR1 TIGAR TMED8 TMEM273 TTC12 UPF3B VPS54 ZBTB7B ZNF558 ZNF608 ZNF628 ZPBP

Column: media-1.xlsx-TableS8_-_TableS8_Gene_module_l-Unnamed_69
Caption: From 11 marmosets (**TableS1**)
Genes (76): ABCD3 ACAT1 ADARB1 AKAP10 ANO2 ARHGEF28 ARMC10 BFAR CA5A CCDC50 CCDC62 CDK5RAP2 CEP290 CLIC4 COQ5 CTU1 CYFIP1 CYP7B1 DCUN1D2 DIDO1 DNAAF4 EPB41 EXOC6 FANCA FARP2 GALK1 GIT2 GLT8D2 GNAI1 GREB1L HOXA11 IFT27 IGF1R INTS5 ITPR1 LARS2 LETM2 LPCAT3 LRSAM1 M6PR MTCL2 MTFMT NFRKB NLRP3 NXN PAXBP1 PDSS2 PHTF1 PHYKPL POGZ PTPN1 RBBP6 REV3L RNF10 RNF138 RUFY2 SACM1L SDCBP SLC10A7 SLC35D4 SMG7 SNAPC2 SNX13 SPAG4 STAT6 STK40 STX12 TAMM41 THAP2 TOLLIP U2AF2 UBLCP1 UROS USP53 USP6NL VCAN

Column: media-1.xlsx-TableS8_-_TableS8_Gene_module_l-Unnamed_70
Caption: From 11 marmosets (**TableS1**)
Genes (69): ABCB11 ADAMTS17 ADCY5 ARAF ARMCX1 ARMH3 BRIP1 C1orf122 CALCOCO2 CARD14 CCDC166 CCR10 CD300LB CDADC1 CDK2 CPA4 CPT1A CTR9 CTU2 DNAH7 DTX2 DXO EBNA1BP2 EXOC1 F2RL1 FARSB GLYCTK GRB10 HAUS7 HSPBAP1 ICE2 IFT43 LAMTOR5 LRMDA MED29 MICALL2 MPP3 MRPS26 MT1X NFX1 ODAD4 PACS2 PCED1A PCID2 PDE3B PEX2 PIR PPIL2 PPP4R1 RANGRF RBM15 SACK1B SAR1B SF1 SPMIP10 SSU72 TAF6 TARBP2 TCF25 TFPT TIE1 TLR5 TMEM268 TRAK2 UROD WDR24 ZNF200 ZNF461 ZNRF1

Column: media-1.xlsx-TableS8_-_TableS8_Gene_module_l-Unnamed_71
Caption: From 11 marmosets (**TableS1**)
Genes (64): ABCA13 ABI1 ADAMTSL3 ADGRL2 APOA4 ASTN1 ATG4C ATP23 BRCC3 CLPB COBLL1 CPXM2 CSDE1 DCP1B EGLN1 ELP1 FEZ1 FSIP2 GLS GPC5 GTF3C2 HLTF IL10 INO80C KDM6B KIF2A KLF7 LAMA4 LRCH3 MAST4 MCL1 MMP14 NFIB NFKB1 PPFIA2 PPM1B RASEF RGS7BP RNGTT ROCK2 SCAPER SELENOT SHROOM3 SLC8A1 SNRK SNX14 SOX5 SOX6 SPTBN1 SREK1 STK17A SYN3 SYNE2 TMCO1 TMEM123 TOM1L2 TRABD TSC1 USPL1 WDR11 XAF1 ZCWPW2 ZNF337 ZNF699

Column: media-1.xlsx-TableS8_-_TableS8_Gene_module_l-Unnamed_72
Caption: From 11 marmosets (**TableS1**)
Genes (62): ACTR8 ALG6 ANAPC10 ARHGAP8 BAZ1B BID BLOC1S6 BYSL CARM1 CDK2AP2 CRACR2B DNAH5 DNASE1 DNER DOK4 DTX3 DYNC1I2 DYNLT5 ELOF1 ERF FAM107B FEZ2 GCNT1 GMDS GSC HIRA HSDL2 IFFO2 JDP2 KLHL41 KREMEN1 MIPOL1 MLYCD MYO1D NIPBL NUBP1 ORMDL2 OSBPL3 PBRM1 PDE3A PGAP3 PITPNM2 RAI14 RANBP2 RBM26 RSU1 SLC6A11 SMC3 SOX30 SRSF5 TADA3 TAOK3 TBC1D22A TCTA TRIM68 TRMT1L TUFT1 TXNDC11 UBE2L3 WDPCP WWOX ZNF354B

Column: media-1.xlsx-TableS8_-_TableS8_Gene_module_l-Unnamed_73
Caption: From 11 marmosets (**TableS1**)
Genes (57): ADA2 ADAMTS6 ANKRD6 APC ARHGAP30 BBOF1 BBS9 BICD1 BZW2 CASP3 CCDC51 CEPT1 CHD9 CPEB3 DNAI7 EEF1E1 EFS ELP4 EPN2 HEATR5A ISG20L2 JAK2 KDM6A KIF24 LEPROTL1 LHPP LRFN5 LUC7L3 MCC NLN OLFML1 P2RX4 PHF6 PNN PPP1R3F PREX2 RABGAP1 RASGRP4 RFTN1 SLC27A1 SLIT2 SMAD2 SMG1 SSTR2 STPG2 SUDS3 TERB2 TFG TSTD2 TUBGCP4 TXNIP UGGT2 VPS16 ZMYND19 ZNF467 ZNF521 ZSCAN12

Column: media-1.xlsx-TableS8_-_TableS8_Gene_module_l-Unnamed_74
Caption: From 11 marmosets (**TableS1**)
Genes (54): ALG5 ANKLE1 ATP2A1 CAMSAP3 CCDC174 CHID1 CKAP2L CSF1 DGAT1 DLEC1 ENDOG EPC1 FAM53C FBXO6 FFAR4 GTPBP8 HAUS1 HSPA14 ILKAP IP6K2 JKAMP KIAA0319L MBTD1 METAP2 MPI NDUFAB1 NGDN NPHP4 OTUD5 PRTFDC1 PTPN9 RBM18 RHOT1 RPAP1 RYR1 SEMA4D SETDB2 SIKE1 SNCB TASOR TCEA2 TCERG1L TIGD7 TM2D2 TWSG1 URI1 VMO1 WBP1 WDR17 YAE1 ZNF154 ZNF24 ZNF397 ZNF805

Column: media-1.xlsx-TableS8_-_TableS8_Gene_module_l-Unnamed_75
Caption: From 11 marmosets (**TableS1**)
Genes (55): ANAPC5 ANKRD2 ARMCX2 ATG2A ATP5F1B C4BPA CDC123 CEMIP2 CIRSR CNOT3 CPSF1 CREB3 DEF8 DNAH17 DORIP1 DPYSL5 ECHS1 EIF2B4 FAHD1 FAM3B FMC1 FXYD5 GRSF1 HEATR3 HPGDS IDUA JAKMIP2 KIAA0408 LARP1B LGI1 MED19 MSL3 MTREX NDUFAF7 NFASC NME9 PDE1B PI4KB PMS2 POLR1D PSAP PSMA6 REPS1 RNF167 SACK1A SH2D6 SYCE1L TET1 TMA7 TRAPPC8 TTC31 TUFM XRCC4 ZNF524 ZNF827

Column: media-1.xlsx-TableS8_-_TableS8_Gene_module_l-Unnamed_76
Caption: From 11 marmosets (**TableS1**)
Genes (46): ACTN4 ADAM22 ARHGEF12 ASCC1 BORCS5 BRAF CNOT4 CPNE2 DOK5 EPAS1 FEM1C FKBPL GCLM GDA GPATCH2 IL12RB1 INTS12 ITGA6 ITPR2 JAK1 MED13 MRPL48 MTCH2 NBL1 NFATC3 NKAPD1 PLXDC2 POLK POT1 POU2F1 PRPF3 RC3H2 RSF1 RTTN SBF2 SIRT3 SMURF1 SNTG1 SPRYD7 STAMBP THSD7A THSD7B TPP2 UBQLN1 ZNF546 ZNF609

Column: media-1.xlsx-TableS8_-_TableS8_Gene_module_l-Unnamed_77
Caption: From 11 marmosets (**TableS1**)
Genes (47): ADNP2 AKAP19 APPL1 CRAT CUL9 DBN1 DNASE2 DOCK9 EHBP1 ERGIC2 EXOC4 EXT1 FMO4 GLRA3 GNB1L HIPK2 HK3 INSIG2 INTS4 IRF1 KDM5A KLHL3 LDB3 MARCHF1 MCCC2 MON2 MYO1E NAA30 NOS1AP NRF1 OGT PATZ1 PCCA PDK3 PLEKHM3 POLR2C PRRG1 PSMD5 RWDD4 SLC16A7 SLK TBC1D19 TTLL7 UBR4 USP10 ZMYM3 ZNF668

Column: media-1.xlsx-TableS8_-_TableS8_Gene_module_l-Unnamed_78
Caption: From 11 marmosets (**TableS1**)
Genes (40): ALKBH6 ATP2C1 BABAM2 CCDC6 CD5 CDK13 CIB3 CIC DNAJC10 EGFR EPC2 FAM81B FNDC3B GTF2A2 IL12RB2 KARS1 LDB1 MTFR1L NASP NCAPH2 NOC3L NPM3 NR2C2 NUP37 OPA1 PAK3 PDK2 PHPT1 PPL PTGIR PTPN21 RAB21 RAMP1 RILPL2 RUNX1T1 SHBG TGM2 VWDE ZDHHC13 ZNF12

Column: media-1.xlsx-TableS8_-_TableS8_Gene_module_l-Unnamed_79
Caption: From 11 marmosets (**TableS1**)
Genes (35): ARHGAP11A ATP8A1 BCL2L14 CDC73 CMPK2 CYRIB DCTN3 EIF3E FRY FZD3 HIBADH HP1BP3 ICE1 KPNB1 MRPS18A NDRG1 NKTR NODAL NT5DC1 OAS3 OGFR ORC5 PDLIM3 PKNOX1 PRSS23 PTPRG RASAL2 RNF19A RO60 TMEM154 TMEM181 TRIM29 UBALD1 UBN1 WDR70

Column: media-1.xlsx-TableS8_-_TableS8_Gene_module_l-Unnamed_81
Caption: From 11 marmosets (**TableS1**)
Genes (36): ACAP2 ACOX1 ADD1 C9orf72 CACNB2 CCDC107 CCHCR1 CDO1 CHMP7 CYSRT1 DTNBP1 EML3 GALNT2 HTATSF1 ITPRID2 KATNAL2 LRRC66 MED12 MRPL3 NFKBID PCYT1A POLR3C POMGNT1 RNF5 SDHA SGSM2 SLC1A1 SMC6 SURF1 TBL3 THAP1 UBE2G1 WWC3 ZDHHC4 ZFYVE27 ZNF221

Column: media-1.xlsx-TableS8_-_TableS8_Gene_module_l-Unnamed_82
Caption: From 11 marmosets (**TableS1**)
Genes (31): ADCY9 ADGRL1 ARID1A CHCHD5 FASTKD2 GPR141 IDH3G KCNU1 KLC4 KLHDC9 MAF MRPL38 MS4A15 PKMYT1 POFUT1 PRKG1 RABGGTA RBPMS2 SACS SGTB SH3PXD2B SLC27A2 SLC30A5 SNX1 SPAG7 TANC1 TANGO2 THAP4 TIMM50 VWA3A WAPL

Column: media-1.xlsx-TableS8_-_TableS8_Gene_module_l-Unnamed_83
Caption: From 11 marmosets (**TableS1**)
Genes (28): ACTA1 ARHGAP36 ATP6V1B1 AVP C8B CAPRIN2 CBLN1 CLDN5 COMP DHRSX DLK1 EBF3 GEM GNAS GNRH2 HCRT INSYN2B NR5A1 OTP PDYN PMCH POMC SIX6 SND1 TEX29 TH UNCX VAX1
